Paper: PMC13557457
Source: Rummagene, which extracts columns of genes from supplementary tables. Genes are given as human symbols even where the study used another organism, and not in the table's order.

Column: BIOS_003_035003_SD001.pdf-0-Target
Genes (6): CD14, CD19, CD4, CD69, CD8A, NCAM1
